Paper: PMC9865491
Gene lists read by software from the paper's tables and supplementary files (Rummagene). Names were converted to human gene symbols, whatever the organism studied; row order is not kept.

Column: vetsci-10-00050.nxml--Aquaporin
Caption: immune system, skin, adipose tissue, muscles and in different parts of the genital tract (**Table 1**)  Localization of AQPs in the female reproductive tract. Detection method is specified for each aquaporin in each speciesAQP0AQP1AQP2AQP3AQP4AQP5AQP6AQP7AQP8AQP9AQP10AQP11AQP12
Genes (13): AQP1 AQP10 AQP11 AQP12A AQP2 AQP3 AQP4 AQP5 AQP6 AQP7 AQP8 AQP9 MIP
